Paper: PMC10033474
Gene lists read by software from the paper's tables and supplementary files (Rummagene). Names were converted to human gene symbols, whatever the organism studied; row order is not kept.

Column: 428_2022_Article_3481.nxml--Unnamed_0
Caption: Immunohistochemistry was performed in 13 cases (Table **2**)  *Immunohistochemistry of pleomorphic giant cell carcinoma and associated conventional carcinoma of the prostatePSAPSMAARNKX3.1ERGKi-67P53SynaptophysinPDL1
Genes (6): FOLH1, TP53, NKX3-1, ERG, CD274, AR
